Source: Rummagene, which extracts columns of genes from supplementary tables. Genes are given as human symbols even where the study used another organism, and not in the table's order.

Genes (10): APC ARID2 CTNNB1 EGFR KRAS PIK3CA ROS1 SMAD4 TAP1 TP53
Column: jptm-2021-01-23.nxml--Gene
Caption: PB types, in that decreasing order, even though the difference was not statistically significant (**Table 2**)  Most commonly mutated targetable genes in patients with intestinal or pancreatobiliary differentiationTP53KRASERBB familySMAD4APCCTNNB1KMT2 (family)Notch familyEPHA familyARID2PIK3CATAP1ROS1

Paper: PMC8141966
